Source: Rummagene, which extracts columns of genes from supplementary tables. Genes are given as human symbols even where the study used another organism, and not in the table's order.

Genes (994): GCDH ALDH18A1 SPATA13 GRIN2B TLL2 ABCA6 CAPN8 OR52J3 MCF2 CNGA2 EHMT1 INHBA SCARF2 C1orf87 TACC1 DESI2 CALB1 ZMYND8 GRID2 ZAN TMEM200C BRINP3 IRGC FRRS1 COL12A1 MED13L ALMS1 ENPP2 NT5DC3 POT1 OSBPL6 BPTF COL6A6 EMILIN1 DEPDC7 SNX20 KLHL36 BCORL1 NPIPB9 TMEM270 TAF8 SLC4A9 SPON1 GPR45 SLC34A2 ELAC2 ARMC8 RTL1 PDHA2 SLC9A7 KAT14 TRAPPC11 GPR50 SLC35B4 RAD51AP2 NPHP4 CCDC141 SCRIB PCDHB8 CACNA1E PLEKHA6 EXT2 RFX4 DOCK3 ECHDC2 COL16A1 ADAMTS13 VPS9D1 TNFAIP2 CASP14 PAH WDR87 BARX1 TLE7 FRMPD2 LRATD1 FAM81A ZSWIM6 GAB2 SACK1H KRTAP13-1 HUWE1 SYNE1 TRIP11 CROCC PGC TNC CUBN NFAT5 VILL RELN PPP1R3A H3C2 PDGFC TAL1 TMEM128 LRRIQ4 ATP23 SHANK1 PDCD6 CFAP65 PNLIPRP2 NDNF EXD3 KIAA1210 ANO7 CTSF KLHL22 DLC1 DCBLD2 SLC7A6 ADAD1 CATSPER3 KIF22 ZNF407 TCEAL7 DNAH8 KBTBD12 SHISAL2A GRAP2 TP53BP1 ZFPM2 PTPN4 RBBP8NL PWWP3B SORCS3 EXOC4 BLTP1 ITPKB GCFC2 ADAMTS9 SEMA4C ZFHX4 STARD9 SLC45A1 REEP3 HMGCLL1 TBC1D32 COMMD5 AVP LARGE2 ZNF230 SRGAP3 GOLGA6L7 KCNQ5 EIF3F SEPTIN8 C21orf58 STEAP2 DLEC1 UHRF1 PCED1A AJAP1 RHOBTB1 LILRB4 RAD54B NHERF4 KCND3 SLC26A1 NCKAP5 GRM7 MUC17 OTOP1 TMEM150A SPDYE4 FAM53C YES1 WWC2 GPR63 CDH12 NBEAL1 PDZRN3 ADIPOQ PLEKHH2 CCDC12 RBMXL3 PCDH11Y ERC2 NR3C2 POM121L12 LAP3 NTN3 SPEF2 KIF13B DENND4A SLITRK2 ACAA2 RIPPLY2 AFAP1L2 LRRK2 GATA3 BRIP1 TSGA10 ZNF292 INTU MUC5AC ADGRV1 PIEZO2 NSD2 HMCN1 SIGIRR IMPA1 TBX22 UBA7 COL4A5 LRRC27 AHI1 NHLRC2 TUBB8 WWC1 POLE TSNAXIP1 IL6ST SS18 CD163L1 FOXB1 NCR3LG1 PRDX4 PRKD1 MMRN2 CASKIN2 KPNA7 DHX33 CCDC180 TASOR AMPD1 DUOX1 SUSD2 PAK1 FRAS1 ZNF519 ADGRL3 CGN CDCP2 WIF1 DNAH10 SYN1 NUP35 TMEM132C LRP10 LCN9 USP54 RBMX DNAJC9 MAGEC1 HSD17B10 MYH11 SUPT20HL2 TTC6 DOK5 FBXW10 BMS1 MMP3 FLT3 MACF1 MAGEE1 FBH1 TRMT61B SERPINI2 SLC35D4 LCP2 RPTN FN1 DVL3 NLGN1 OPTN PARD6G GREB1L CDK8 DOT1L TRDN SOX9 COL4A6 MUC22 STK31 ALDH1A3 CHTF18 DST PKD2 MXD3 CYP2J2 IQSEC2 ZNF728 STRN SNED1 CEP295 FRY LRRK1 RTTN IFIT3 UNC80 ITGBL1 PPP1R13B KLF15 SPTBN2 DNAH14 MAP3K7 AREG ALPK3 PIEZO1 TEKT1 GOLGB1 TIMP2 ZNF799 ANKRD24 FBF1 DOCK7 SEMA5B EFHC1 G6PD MYH9 EPC2 USP9X CREBBP PDGFRL GPR6 DICER1 LAMA5 LZTR1 DNAAF6 CNST PALM2AKAP2 DRP2 PHACTR3 PAQR9 KMT2C WDR36 FAM222A CROCC2 TMT1A PHYHIPL RBM33 KMT2D NFASC HMG20B COX18 PRDM5 PCDHA3 ZC3H4 TDRD15 THOC2 SCNN1B SETX EFHD2 SPOCK1 SERPINA5 CNN1 SNRNP200 SLC26A5 TUT7 GFM2 WDR83 LRRC75A H1-5 HRH1 CLN3 UPF3B BEST3 INTS3 WNK2 ARHGAP42 PZP BRAF MYH14 TDRD6 TP53 CATSPERG HOXD13 SLC16A10 PEX6 TTN CENPI FAM187B PLA2G7 PAFAH2 UTS2R VPS13B CFAP43 MANBA TIGD6 RECQL4 LIN7B NKX2-4 MSTN AIFM1 CDK5 RGR IRF2BP2 NRXN3 GREB1 DNAH11 EMSY ACP5 KLHL5 RBBP4 NLRP2 OR52B6 MARS2 TENT5D PKD1 APBA1 WDR49 ABTB2 FLNA KCNT1 HGS ZNF525 CA8 UGT2B7 MTMR3 ADARB2 FMO4 KRABD4 HIPK3 PCLO F8 CCDC171 IL17RE RHD ITGA11 TTLL6 GBA2 FHDC1 ACTN2 HBS1L LRP1B UBA3 EFCAB8 ZNF606 PEAR1 DSG3 KCNAB3 TTC3 DCAF4L1 BTG1 GGCX OBSCN UTP20 ANKRD31 DPP4 NRAS DSCAML1 STAG2 MESP1 AHDC1 CACNA2D2 SACK1B LOX SETD2 PXDNL ASB4 RYR2 IPO4 TPTE BCL11B DOP1B MYH2 RORB PLCL1 CENPE ANKRD13D OR4E1 DHX35 ZNF423 ADAMTS3 TRPC3 MYO6 TMEM198 SFMBT1 OR2S2 ZNF705G HDAC9 UBAP2 GPAT3 PRTFDC1 SPAM1 PPM1L AMY2B ZNF432 CPSF1 FCGBP GFI1 VAMP5 GNL3 FSIP2 ASXL1 ENO4 ZBTB20 MDGA2 SUMO2 GALNT17 SEMA6A LRRD1 SERPINB12 PLK4 ROBO1 PRSS37 DUOX2 EGF MAP4K2 SPECC1 APEH AFF4 LRTM3 EPHA5 GPR132 PTPN11 DLGAP2 ADRA2C SLC22A3 TEAD4 PCDHB5 PACS1 HS6ST3 BPIFB3 CBX2 COPB1 HK3 LPIN3 SPX UGT2B10 LEMD3 EPB41L5 TEP1 BCKDK UNC13C SNX13 PLCH1 ADAMTS12 OR1J4 SPATS2L NXF1 PCDH17 RBP3 DDX60L CLDN6 COL14A1 PCDHGA5 ZNF638 ABI3 EFCAB6 TMOD4 WNT10A H2AC13 CCNB3 NAPRT FAM170B ARHGEF39 RNF213 OR13C3 RECQL5 NXPE1 CDH11 MDM2 TMEM109 FCHSD1 ARPC2 TBL1XR1 ZNF154 GABBR2 MMP7 ATP6V1C2 PLEKHG6 CALR NWD2 SYNE2 CYP4F3 CLK4 ATP6V1D FREM3 MADD SLC4A4 SALL1 EPB41L3 RNF103 TRAPPC6B SYT4 CDR2 SNTB1 SLC38A7 NCOR1 NRCAM H1-2 PROX1 EPHA10 SULT4A1 LRRC70 FUS SNX7 STAC OR4D9 SAMD9L IGF1 ENAM CALD1 ACTMAP IL1RAPL1 PADI6 CEP83 RANBP17 SMG1 UPF2 NMRAL1 MAB21L4 ARSH OBSL1 TNRC18 LCORL GPR39 CLXN DIAPH2 CTC1 NPAS4 NBPF3 SLC22A6 BAIAP2 HTR1F OSR1 ZSWIM8 CDH23 ZNF501 GNL3L SPINK5 FAT1 SBK3 OR51G1 H2BC15 PEG10 FOXL1 MYOCOS STRADB MYL12B FAT4 CDK5RAP2 OR52R1 SLC13A3 HDAC11 PTPN22 POLK LRIG3 RBL1 MAGI1 FAM110B ETV6 SACK1C CLEC4M SOX10 QRICH2 OR2L5 BMX ZNF221 UBA2 GRIK4 PCYT1B PRDM13 GYS1 SEMA6D ZIC4 HNRNPD CRAMP1 NMRK1 ABCA13 IFITM2 LOXL3 ERF MAP3K5 ABCB9 GPR173 SF3B1 SLC24A1 UBR4 STRC RANBP2 SLC6A14 CSK CYP3A5 HDAC2 C1S LRRTM2 HDC MEPCE ADAMTS6 LRRC30 ALG13 TMEM132E RBMXL2 STAB2 NOP53 RAPGEF4 OVCH1 VASP DNAH9 ERCC6 GIGYF2 FGD4 MACC1 ZZEF1 COQ3 ZNF398 HNRNPUL2 TINAGL1 CHGA EXOSC2 SLC25A47 CRTC3 BRINP2 SLC10A7 MROH1 PNISR RBM12B RHOXF1 PRDM6 HOOK1 NTN1 ANO9 HMX1 PNLDC1 TBC1D8 TRPV4 BBX TMEM63B CWC27 EPX CDC123 NID1 RIMBP2 MRM1 RBPMS2 EFS SMCHD1 RTN1 LAMA4 CCND3 GC TEK COL11A2 FHOD3 NANOG CELSR3 IFIH1 MNDA ZG16B NUPR2 ATL2 SEMA3F RIT2 SERINC1 PKP3 FMO3 U2AF2 PPARGC1B FGF5 FIGLA ACTB FAM135B RASGRF1 MTMR11 F5 GRM6 TENM2 NEIL2 ZNF556 USP20 NLRP8 KRAS PCNX3 AGA ZNF44 PATJ NDUFB4 SLC35F1 KRTAP22-1 SCN11A WASF2 ERP29 ADAM8 ROS1 LMAN1 ALKBH1 SLC9A4 GSC2 CADPS2 COL4A4 DCX BICD2 ENGASE TBC1D1 KRT75 CDCA5 CRHR2 TBX20 GRM8 NKX6-1 LGSN SIN3B FOCAD DIP2A SLFN13 BCL6 ANAPC1 CHD7 PCDHB11 ZNF408 HEATR4 ITPRID1 PAPOLA CNTN1 CAMSAP3 CCNL1 ODAD2 LMOD2 ZNF527 TGFB1 PARD3B PCDHA5 FOXD4L1 DOCK10 CSMD1 CCDC88B SPHKAP ARHGAP15 OXLD1 CLSPN CSMD3 ADAM22 KANSL1 TRMT2B DCBLD1 RIF1 ZDHHC17 ATP1A2 ZNF625 OTOGL KLHL4 PAX2 RUFY4 DSPP NLRP7 MYH4 STXBP2 HECTD4 FBXO5 PRKRIP1 CEP162 CFAP300 SCUBE3 TRPM1 C6 HYDIN ABI3BP ADRA1A SHOX2 TEX15 ALKBH7 CLDN4 STC2 NOL9 VPS54 CATSPERD EML1 MED28 MFSD8 ANKRD30A CCDC152 PKHD1L1 CAPN6 C6orf58 FEZ1 KIAA1549L TRIM71 ZBTB48 SKOR2 KIAA1217 PACS2 SUCLG2 TRIO CEACAM18 NPR1 MAP3K12 SLCO1B1 LAMA1 ACCSL PPARD BAIAP3 VWDE GPSM1 TRA2B ANKRD62 RIPOR2 ABCC2 BRAP CFAP46 GRIK3 FKBP15 ZNF467 COL22A1 KIF21A KIF13A PRR3 CYP46A1 DSCAM GRM4 BSN NCBP1 TMEM150B MAPKBP1 DCHS2 HPR FBLN1 KIAA1755 COL15A1 DNAH12 ZNF185 DUS1L CFAP58 CDAN1 TMEM179B LEF1 KIF6 SSTR1 OR1J2 PIWIL4 IDO1 LCA5 C19orf84 SPEG CCNDBP1 LUZP4 PITRM1 KLHDC7A ADCY6 CD247 ZFHX3 MFAP1 SETD1A ECT2 A4GALT CDH8 ZNF462 SHPRH TASOR2 SLFN5 COQ2 SHROOM4 WNK3 NCDN GPATCH8 MCAM ZNF793 UBE2D2 MYO1H ARHGEF26 FAM171A2 PABPN1 LECT2 HDAC10 PODXL2 CNGA4 KSR2 BOD1L1 ITGAV ACSS3 TMEM177 CHRNB2 ZNF234 AADACL2 DZIP1 CDH9 SLC16A12 RIMKLB DNAH5 DGKI PCSK2 PTCH1 TRRAP LRRC38 TECPR2 ALX4 TCEA2 EPHB2 CTCF ADGRL4 GFPT1 MC2R TRPC7 TENM3 OR10A4 SLC7A14 UBR2 MTTP CARMIL3 FREM2 ADAMTS2 SPRING1
Column: hs9-7-e925-s001.xlsx-Table_S5_-Unnamed_7

Genes (9): ETV6 PTPN11 FLT3 NSD2 CREBBP NRAS KRAS UBA2 LRTM3
Column: hs9-7-e925-s001.xlsx-Table_S12-Supplementary_Table_S12_

Paper: PMC10353714
